Paper: PMC12327078
Source: Rummagene, which extracts columns of genes from supplementary tables. Genes are given as human symbols even where the study used another organism, and not in the table's order.

Column: imag_a_00291-supp.xlsx-2_MDD_Accumbens-2_Statistically_significant_MAGMA_results_for_the_accumbens; imag_a_00291-supp.xlsx-2_MDD_Accumbens-Unnamed_9
Genes (13): BANK1 BDH2 CISD2 DDIT4L HACE1 LIN28B NFKB1 POPDC1 SLC39A8 SLC9B1 SLC9B2 UBE2D3 UPK3A

Column: imag_a_00291-supp.xlsx-3_MDD_Thalamus-3_Statistically_significant_MAGMA_results_for_the_thalamus
Genes (32): AKT3 ANKEF1 BTN3A2 CARMIL1 CEP170 H1-1 H1-2 H1-3 H1-5 H1-6 H2AC11 H2AC7 H2BC1 H2BC11 H2BC12 H2BC13 H2BC15 H3C12 H3C4 H4C11 H4C3 H4C8 HFE JAG1 MKKS NTNG1 OR2B2 PRMT6 SDCCAG8 SLC17A2 SLX4IP TRIM38

Column: imag_a_00291-supp.xlsx-3_MDD_Thalamus-Unnamed_9
Genes (49): AKT3 ANKEF1 BTN3A2 CARMIL1 CEP170 H1-1 H1-2 H1-3 H1-5 H1-6 H2AC11 H2AC12 H2AC14 H2AC16 H2AC4 H2AC7 H2BC1 H2BC11 H2BC12 H2BC13 H2BC14 H2BC15 H3C1 H3C10 H3C11 H3C12 H3C2 H3C3 H3C4 H4C1 H4C11 H4C13 H4C2 H4C3 H4C5 H4C6 H4C7 H4C8 H4C9 HFE JAG1 MKKS NTNG1 OR2B2 PRMT6 SDCCAG8 SLC17A2 SLX4IP TRIM38

Column: imag_a_00291-supp.xlsx-4_MDD_Putamen-4_Statistically_significant_MAGMA_results_for_the_putamen
Genes (53): ANKHD1 ANKHD1-EIF4EBP3 BANK1 BDH2 CAMKMT CD14 CISD2 CYSTM1 DCC DDIT4L DND1 EIF4EBP3 HARS1 HARS2 IK NDUFA2 NFKB1 PCDHA1 PCDHA10 PCDHA11 PCDHA12 PCDHA13 PCDHA2 PCDHA3 PCDHA4 PCDHA5 PCDHA6 PCDHA7 PCDHA8 PCDHA9 PCDHAC1 PCDHAC2 PCDHB10 PCDHB12 PCDHB13 PCDHB15 PCDHB2 PCDHB3 PCDHB5 PCDHB7 PFDN1 PURA SIX3 SLC35A4 SLC39A8 SLC4A9 SLC9B1 SLC9B2 SRA1 TMCO6 UBE2D3 WDR55 ZMAT2

Column: imag_a_00291-supp.xlsx-4_MDD_Putamen-Unnamed_9
Genes (54): ANKHD1 ANKHD1-EIF4EBP3 BANK1 BDH2 CAMKMT CD14 CISD2 CYSTM1 DCC DDIT4L DND1 EIF4EBP3 HARS1 HARS2 IK NDUFA2 NFKB1 PCDHA1 PCDHA10 PCDHA11 PCDHA12 PCDHA13 PCDHA2 PCDHA3 PCDHA4 PCDHA5 PCDHA6 PCDHA7 PCDHA8 PCDHA9 PCDHAC1 PCDHAC2 PCDHB10 PCDHB12 PCDHB13 PCDHB15 PCDHB16 PCDHB2 PCDHB3 PCDHB5 PCDHB7 PFDN1 PURA SIX3 SLC35A4 SLC39A8 SLC4A9 SLC9B1 SLC9B2 SRA1 TMCO6 UBE2D3 WDR55 ZMAT2

Column: imag_a_00291-supp.xlsx-5_MDD_Caudate-5_Statistically_significant_MAGMA_results_for_the_caudate_nucleus; imag_a_00291-supp.xlsx-5_MDD_Caudate-Unnamed_9
Genes (51): ALKBH5 APH1B ATXN1L BANK1 BDH2 CCDC144A CIAO2A CISD2 DAPK2 DCC DDIT4L DHODH DHX38 DRC3 ERCC6L2 EVPLL FANCC FBXL22 FBXW10 FLII HERC1 HP HPR HYDIN LLGL1 MIEF2 MYO15A NFKB1 PEMT PHLPP2 PMFBP1 PRPSAP2 PTCH1 RAB8B ROBO1 SHMT1 SLC39A8 SLC9B1 SLC9B2 SMCR8 SNX1 SREBF1 TBC1D28 TOM1L2 TOP3A TPM1 TXNL4B UBE2D3 USP3 ZFHX3 ZNF23

Column: imag_a_00291-supp.xlsx-6_MDD_Brainstem-6_Statistically_significant_MAGMA_results_for_the_brainstem; imag_a_00291-supp.xlsx-6_MDD_Brainstem-Unnamed_9
Genes (76): ABCD4 ACTR1A ACYP1 AKT3 ANKRD2 AREL1 ARHGAP19 AVPI1 BATF BBOF1 C10orf95 CHPT1 CLEC4G CUEDC2 DLST DRAM1 EIF2B2 ELOVL3 ENTPD5 EXOSC1 FBXL15 FCF1 FOS FRAT1 FRAT2 GBF1 GINM1 GNPTAB HOGA1 HPS6 IGF1 INSR ISCA2 KATNA1 LATS1 LDB1 LRP11 LTBP2 MLH3 MORN4 MYBPC1 NEK9 NOLC1 NPC2 NUP37 NUP43 PARPBP PCMT1 PGF PI4K2A PIK3AP1 PITX3 PPIL4 PPRC1 PROX2 PSD PSEN1 RAET1E RAET1G RPS6KL1 RRP12 SDCCAG8 SLC68A1 SPIC SUFU SUMO4 SYCP3 TAB2 TMED10 TRPS1 UST VRTN WASHC3 YLPM1 ZC2HC1C ZC3H12D

Column: imag_a_00291-supp.xlsx-7_MDD_ICV-2_Statistically_significant_MAGMA_results_for_the_intracranial_volume; imag_a_00291-supp.xlsx-7_MDD_ICV-Unnamed_9
Genes (37): AKT3 ANKRD44 APH1B ARHGEF18 BCL11A BOLL CCT4 CEP170 CIAO2A CLEC4G COMMD1 COQ10B DAPK2 DEMA1 FAM161A FBXL22 HERC1 HSPD1 HSPE1 HSPE1-MOB4 INSR MARS2 MOB4 MPND PLCL1 PUS10 RAB8B RFTN2 SANBR SDCCAG8 SF3B1 SNX1 TIPE1 TPM1 USP3 USP34 XPO1

Column: imag_a_00291-supp.xlsx-8_MDD_ventralDC-2_Statistically_significant_MAGMA_results_for_the_ventral_diencephalon; imag_a_00291-supp.xlsx-8_MDD_ventralDC-Unnamed_9
Genes (31): ACTR1A AKT3 BICD1 C10orf95 CLEC4G CUEDC2 DNM1L ELOVL3 FBXL15 FGD4 GBF1 GINM1 HPS6 INSR KATNA1 LATS1 LDB1 LRP11 NUP43 PCMT1 PITX3 PPIL4 PPRC1 PSD RAET1E RAET1G SDCCAG8 SLC68A1 SUFU UST YARS2

Column: imag_a_00291-supp.xlsx-9_MDD_Amygdala-9_Statistically_significant_MAGMA_results_for_the_amygdala; imag_a_00291-supp.xlsx-9_MDD_Amygdala-Unnamed_9
Genes (15): BANK1 BDH2 CISD2 DDIT4L GTF3C6 NFKB1 REV3L RPF2 SLC16A10 SLC39A8 SLC60A2 SLC9B1 SLC9B2 TRAF3IP2 UBE2D3

Column: imag_a_00291-supp.xlsx-10_MDD_Hippocampus-10_Statistically_significant_MAGMA_results_for_the_hippocampus; imag_a_00291-supp.xlsx-10_MDD_Hippocampus-Unnamed_9
Genes (27): ANKRD44 BOLL COQ10B GINM1 GTF3C6 HSPD1 HSPE1 HSPE1-MOB4 KATNA1 LATS1 LRP11 MARS2 MOB4 NUP43 PCMT1 PLCL1 PPIL4 RAET1E RAET1G REV3L RFTN2 RPF2 SF3B1 SLC16A10 SLC60A2 TRAF3IP2 UST

Column: imag_a_00291-supp.xlsx-16_MDD_BP_SCHZ_Genes-16_Genes_associated_with_at_least_one_brain_volume_depression_and_bipolar_disoprder_or_schizophrenia; imag_a_00291-supp.xlsx-16_MDD_BP_SCHZ_Genes-Unnamed_1
Genes (12): AKT3 BANK1 BOLL DCC HSPD1 HSPE1 HSPE1-MOB4 MOB4 PLCL1 RFTN2 SF3B1 TRPS1

Column: imag_a_00291-supp.xlsx-17_MDD_Only_Genes-17_Genes_associated_with_at_least_one_brain_volume_and_depression_only_not_associated_with_bipolar_disorder_and_schizophrenia; imag_a_00291-supp.xlsx-17_MDD_Only_Genes-Unnamed_1
Genes (50): ANKHD1 ANKHD1-EIF4EBP3 AREL1 COQ10B CYSTM1 DLST DND1 EIF4EBP3 FCF1 FRAT1 FRAT2 GINM1 HARS1 HARS2 HERC1 IK INSR KATNA1 LATS1 LRP11 NDUFA2 NUP43 PCDHA1 PCDHA10 PCDHA11 PCDHA12 PCDHA13 PCDHA2 PCDHA3 PCDHA4 PCDHA5 PCDHA6 PCDHA7 PCDHA8 PCDHA9 PCDHAC1 PCMT1 PFDN1 PROX2 PTCH1 PURA RPS6KL1 SLC4A9 SNX1 SRA1 TMCO6 USP3 WDR55 YLPM1 ZMAT2
